Paper: PMC3464615
Source: Rummagene, which extracts columns of genes from supplementary tables. Genes are given as human symbols even where the study used another organism, and not in the table's order.

Column: 1471-2105-13-182-S4.xls-ST4-Unnamed_1; 1471-2105-13-182-S4.xls-ST4-Unnamed_3
Caption: differential gene expression data from the datasets of different diseases were used (Additional file **4**)  Additional file 4Table S4. The top 10 genes of HKR on disease datasets and shuffled disease datasets  Click here for file
Genes (10): AR, UBQLN4, APP, ACTA1, ESR1, TP53, CCDC85B, SMAD9, GRB2, ACTB

Column: 1471-2105-13-182-S4.xls-ST4-Unnamed_2
Genes (10): ACTB, CCDC85B, ACTA1, UBQLN4, TGFBR1, GRB2, TP53, CREBBP, EP300, SMAD9

Column: 1471-2105-13-182-S4.xls-ST4-Unnamed_4
Genes (10): CCDC85B, TP53, GRB2, ESR1, ACTA1, EP300, TGFBR1, CTNNB1, UBQLN4, SMAD9

Column: 1471-2105-13-182-S4.xls-ST4-Unnamed_5
Genes (10): ESR1, GRB2, CCDC85B, UBQLN4, CTNNB1, ACTB, TP53, SMAD9, TGFBR1, ACTA1

Column: 1471-2105-13-182-S4.xls-ST4-Unnamed_6
Genes (10): UBQLN4, TP53, ACTA1, SMAD9, ACTB, CTNNB1, TGFBR1, GRB2, SMAD4, CCDC85B

Column: 1471-2105-13-182-S4.xls-ST4-Unnamed_7
Genes (10): TGFBR1, ACTB, TP53, GRB2, ESR1, SMAD9, CCDC85B, UBQLN4, AR, CTNNB1

Column: 1471-2105-13-182-S4.xls-ST4-Unnamed_8
Genes (10): GRB2, ACTA1, SKP1, TGFBR1, SMAD9, CTNNB1, UBQLN4, TP53, RB1, CCDC85B

Column: 1471-2105-13-182-S4.xls-ST4-Unnamed_9
Genes (10): ACTB, CTNNB1, TGFBR1, UBQLN4, TP53, LRIF1, ACTA1, SMAD9, EP300, GRB2

Column: 1471-2105-13-182-S4.xls-ST4-Unnamed_10
Genes (10): ACTA1, CCDC85B, CREBBP, ATF7IP, TGFBR1, UBQLN4, RB1, SMAD9, EP300, TP53

Column: 1471-2105-13-182-S4.xls-ST4-Unnamed_11; 1471-2105-13-182-S4.xls-ST4-Unnamed_13; 1471-2105-13-182-S4.xls-ST4-Unnamed_14; 1471-2105-13-182.nxml--HKR
Genes (10): CTNNB1, ACTB, GRB2, SMAD9, ACTA1, EP300, TGFBR1, UBQLN4, TP53, CCDC85B

Column: 1471-2105-13-182-S4.xls-ST4-Unnamed_12
Genes (10): CCDC85B, UBQLN4, CTNNB1, TP53, ACTA1, ATF7IP, GRB2, SMAD9, TGFBR1, ACTB

Column: 1471-2105-13-182.pdf-1-The_Taylor
Genes (10): SRPK1, BCL2, CPE, XPO1, RPA1, BCAP31, RNF11, S100B, HSPB1, NFKB1

Column: 1471-2105-13-182.nxml--NGP-NR
Caption: in independent datasets. The top 10 genes of different methods are displayed in Table **3**  The top 10 genes of different methods in NSCLC patient datasetsSPARCCDC20MCM2CDC6MCM3CD247CD4CDC7MCM7NDC80
Genes (10): BRCA1, MAPK1, MCM3, MCM7, MCM2, SKP2, NDC80, CDC7, PLK1, EGFR

Column: 1471-2105-13-182.nxml--NGP-ND
Caption: in independent datasets. The top 10 genes of different methods are displayed in Table **3**  The top 10 genes of different methods in NSCLC patient datasetsSPARCCDC20MCM2CDC6MCM3CD247CD4CDC7MCM7NDC80
Genes (10): STAT5B, TGFBR2, SYK, JAK2, CAV1, PCNA, MCM2, MAPK1, GPRASP1, CCNA2

Column: 1471-2105-13-182.nxml--The_Taylor_method
Caption: in independent datasets. The top 10 genes of different methods are displayed in Table **3**  The top 10 genes of different methods in NSCLC patient datasetsSPARCCDC20MCM2CDC6MCM3CD247CD4CDC7MCM7NDC80
Genes (10): MCM10, PLK1, MCM2, SKP2, MCM3, CD247, CDC7, MCM7, TUBB, GAB2

Column: 1471-2105-13-182.nxml--RIF1
Caption: in independent datasets. The top 10 genes of different methods are displayed in Table **3**  The top 10 genes of different methods in NSCLC patient datasetsSPARCCDC20MCM2CDC6MCM3CD247CD4CDC7MCM7NDC80
Genes (10): MCM2, S100B, MCM7, PLK1, DHX9, MCM10, CDC6, CDC7, MCM3, YES1

Column: 1471-2105-13-182.nxml--RIF2
Caption: in independent datasets. The top 10 genes of different methods are displayed in Table **3**  The top 10 genes of different methods in NSCLC patient datasetsSPARCCDC20MCM2CDC6MCM3CD247CD4CDC7MCM7NDC80
Genes (10): SPARC, CDC6, MCM3, MCM2, CD247, CD4, MCM7, CDC7, NDC80, CDC20
